Paper: PMC4189204
Source: Rummagene, which extracts columns of genes from supplementary tables. Genes are given as human symbols even where the study used another organism, and not in the table's order.

Column: 12864_2013_Article_6492.pdf-3-Symbol
Genes (10): PDK4 CSRP3 HSPH1 TPM3 SMPDL3A XIRP1 TNNC1 FLNC FBXO32 MGST2

Column: 12864_2013_Article_6492.pdf-5-Symbol
Genes (6): STIMATE TPM3 PLAGL1 SNU13 ABRA SYNPO2

Column: 12864_2013_6492_MOESM8_ESM.xls-Supplementary_table_s6-Unnamed_8
Caption: normal cloned groups in the whole-genome level, we conducted RNA-seq analyses. We obtained ≈ **8**  Additional file 8: DEGs in the comparison of the abnormal cloned piglets and the normal cloned piglets. (XLS 318 KB)
Genes (640): ADCY6 CSGALNACT2 UTRN ZEB1 PRRC2C CPD SAMD4A SF3B1 IARS1 CSTF1 SYDE2 STK3 PPP1R3C IKBKG VPS13D NEK4 CFL2 MED14 CPEB3 SBF2 JAK2 APP PRUNE1 TIAM2 GCLC CC2D1B ADAMDEC1 AAK1 HSPH1 TM9SF3 AKAP11 TANK ABHD4 MOV10L1 ZDHHC9 VEZF1 SLMAP EDC3 DHX8 PPARA LYST MED16 PLEKHA8 USP15 THBS1 NFIL3 SLC35E1 GYS1 EPS8 SIN3B IGSF1 GPC4 GABARAPL1 CNKSR2 PPFIBP1 RAB2A BCL6 ARHGEF12 DYNC1H1 ANKRD13C XIRP2 RANBP2 NBAS ZNF280C SMG5 PALM2AKAP2 ARRDC4 PCMTD1 PKN2 HK2 MED23 BMPR2 USP18 CASD1 LMOD2 MAPRE1 AARS1 FITM2 SRSF1 ORMDL1 MYC NCOA7 DDI2 DPP8 ARG2 PI4KA INPP5F PALB2 TMEM209 PRKRA PTPRG DNMBP SCN4A NABP1 PSMC6 MYSM1 SP3 M6PR PPP6R3 ALDH18A1 IP6K1 STARD3 ALDH6A1 RMND5A STIM1 DST TUBGCP3 FGB TP53BP2 ARF1 JARID2 NRAP GGA3 CLIP1 DDX3X IGF2BP2 EAF1 ITPR3 FBXL17 ASPA C1QC MX1 WDR36 PRKAA2 SEC23IP EIF4G3 PRKAG3 CCDC6 ATP1B1 HMG20A ZNF644 ATAD1 HSP90AA1 DNAJA4 SNX19 ASB4 VPS26B BRPF3 ATP6V0D2 EIF4A2 FRY G3BP1 DEPTOR FDPS CHORDC1 PDCD4 MTSS1 SAV1 HECTD1 ZNF462 GTF2H3 SNU13 ABCC8 MSS51 FGFR4 ARRDC3 TNNC1 BACH1 MSL2 ZFYVE26 ANKRD28 DCAF13 EIF4E FBXO32 PRELID3B ATF2 DPYD ZER1 ASNS SNX16 EXTL3 BTG2 RAB14 ULK1 KCNQ5 CLCN3 HELZ SGO2 SCAF8 GTF3C4 NUP188 ACACB DENND4A CTSL ATP13A3 TBC1D9 IFI30 CNTLN SUPT6H SLC22A23 FBXO31 PTEN CNOT6L MAPK4 AUTS2 UCP3 CD209 NSF SNED1 SMC2 C3 UGP2 NRP1 FABP3 MED13L IGF1R ACAA2 PPRC1 AP3M1 TFRC TTC28 SEC23A LNPEP ZMYND11 FBXO30 USP54 CIRBP PSEN2 GNL3 IRAK1 ABL1 ENTPD4 ROCK2 GOPC AATF MAPKAPK5 CDK8 ZNF609 CRY1 STT3B CCNC STAM MAPKAPK3 TJP2 TSR1 USP47 IVNS1ABP CLTC SSH2 JAK1 DKC1 ELP1 SPTB KCNJ2 DMTF1 PXK GBF1 PDE4B DPP4 EPC2 AGPAT5 GLI2 BCL9 PUM2 ARID1B AGO2 ACTR2 PTBP1 MAPK9 GATAD2A RNF139 SERPINB1 LIN54 SRSF5 KPNA6 RB1 UBA1 ATRN XPOT PSMA5 GOLGA3 MAP3K7 KLF4 KCTD3 GHR UBP1 NBEA ZFAND5 GIGYF1 SENP2 ELL2 SOS2 HSPA5 LPIN2 WNK1 SLC12A2 CASP8AP2 HMGXB3 RAB3A SEC24B SFMBT1 MOSPD1 CERS4 STIMATE ILKAP MMAB ATP5MF RAPGEF6 DDX21 FOS RASA1 CPEB4 IL13RA1 ST3GAL1 LAMP2 ZFX CRABP2 CYRIB RICTOR PDZD8 SYNJ1 XIRP1 MSMO1 OSBPL8 RBM19 L3MBTL3 MXI1 GLUL MYBBP1A ATG2B AHCYL1 TMX3 SYNPO2 ANKFY1 RORA NUP210 IDE HPRT1 CARM1 DYRK1A MTRR STK17B PLEKHA1 ILF3 SMPDL3A TSTD2 TRMT2A LRRK2 RBM20 CPSF2 SCAPER CDK12 LNX2 BLTP3A MRS2 MAST4 WDR47 MTM1 ARMC1 GALNT2 IBTK AGO4 TNKS2 CABIN1 PLAA ABI1 POM121C ATG13 ZNF106 SEPHS2 SIRT1 IGF2R PA2G4 MLXIP ERO1A VPS37A EEF1A1 PTPN3 HYOU1 ENSA ARNT EFTUD2 PCSK7 CSRP3 ABHD2 ABCC1 PMVK CALCRL RREB1 MAN2A2 PHLPP1 GTF2H1 RBP1 AP1G1 TMEM161B RAP1A FBXO21 LDHA ZFP36 BOD1L1 ELAVL1 HMGA1 LPIN1 PELI1 SAR1A ALPK2 FOXO3 ACTR1A LIFR URB2 PRKAR2A PCK2 WDR26 CD164 CAMKK2 NHERF1 FKBP5 JADE1 HCFC2 SHC1 MAN1A2 XRN2 INPP5A PITPNB HSP90AB1 IGFBP5 UBE2D2 CA2 ATE1 THAP12 ALB RBMX DCAF12 ATP8B2 USP28 NOP14 CRLS1 PICALM C1QTNF3 SULT4A1 PDLIM5 IL6ST TRIM68 BTBD1 JPH1 MTPAP TENT4A KAT7 IFITM3 CSNK1E ITGA5 KIF13B SRPK1 RINT1 HSF2 UBE3B AMOTL1 SAR1B PARP12 KSR1 DPF2 VPS72 MDK ATP5MC1 ATP6V1C2 DBI HDLBP UTP6 USP10 POFUT4 STC2 ATAD2 AGTPBP1 KPNA3 BTAF1 MFN2 RC3H2 PITPNC1 FBXL4 MTMR3 IKBKB HIVEP2 A2M CALU TIMP3 ARHGAP12 GUSB ZFAND6 SEC24C SHOC2 SMYD1 LARP4B IPO8 MTR SLC30A9 UBR2 DDAH1 TBX15 SAMD8 ZXDC RHOBTB1 NACC1 SDC4 PDLIM3 CCN1 RBM18 POLM TENT2 MEF2C RNF14 AKAP6 GREB1L OCRL SAMD4B IPO5 KCNQ4 NSUN2 KCNJ11 MYO7A MYH7 APOC3 ZNF451 NF1 HEATR1 ITIH4 PAM GALNT15 SMAD3 SKIC3 IGHMBP2 SLC8A3 ZFYVE9 KDM7A CENPF SDC2 SMG7 SLC37A4 ADAMTS9 IFITM1 DDX20 GEMIN5 MAP1B GLRX SEMA4D SYNPO2L PTPN4 PPP3CB ZC3H6 RNF111 GPX2 COPS2 PLAGL1 PTPRB SLC7A2 ARHGAP21 PLS3 PSMD14 CASK STK38 NSD1 MYOT SIAE BAG3 WDTC1 TBX3 ZNF268 HSPA4 ARIH2 IRF7 IFRD1 VPS39 WWP1 MOB4 RAB1A ACBD5 AP1B1 PHF8 TRMT11 CDCA3 CSRNP1 TMSB10 PHTF2 SLC25A24 CDKN1A ARID3B IREB2 FRMD4B GPI SORD HIPK3 EYA4 MSTN PCYT1A HOOK2 AP4E1 PTPRK UBR7 OGT SKP2 ANK2 ZNF217 IPO4 TEX2 CDC20 TM9SF4 PSMD6 UBAP2L BZW1 EYA3 AKR1C8 LPGAT1 CCL2 ORM1 GPAT4 AFG2A IDH3A BRAF ARRDC2 OAS2 DHX58 NAMPT BRAP UBA2 DUSP1 MAP1LC3B PM20D2 BICD2 SRP54 MAPK1 ABRA RPP30 NOL6 ATG16L1 TSPAN9 ALPK3 TRMT6 TRAK2 TMEM201 FLNC QKI PLAG1 POLR3D ACSL4 NSMAF PITPNM2 SEC61A1 SLC16A1 MTMR1 CRYAB PDK4

Column: 12864_2013_6492_MOESM11_ESM.xls-Sheet1-Symbol
Caption: for 15.1% of the DMGs and 14.2% of the DEGs (Table 5, Additional file **11**)  Additional file 11: The common genes between the DMGs and the DEGs. (XLS 60 KB)
Genes (121): BRAF RAP1A ZFP36 DPYD HPRT1 STK3 OAS2 AP1B1 PRRC2C IBTK NF1 AAK1 NSF CALU CNTLN SSH2 DHX58 ZFYVE9 MTMR3 RHOBTB1 IGF1R GEMIN5 MED13L ZEB1 SRP54 FRMD4B BZW1 PHF8 PTPRK PLS3 ANK2 CASK GABARAPL1 AGTPBP1 RPP30 TJP2 CSDE1 SLMAP HIPK3 EXTL3 CLTC SYNPO2 IFRD1 SFMBT1 TRMT6 ZFAND6 TTC28 CHORDC1 DDX3X ARMC1 TANK PITPNC1 HEATR1 KCNQ5 EIF4G3 SNX16 PICALM CSGALNACT2 TRAK2 PRKAA2 ANKRD13C OCRL JARID2 AGO4 RAPGEF6 AFG2A MAPRE1 MAN1A2 DCAF13 PDZD8 PCMTD1 ABRA ZNF609 PSEN2 MYBBP1A ABHD2 TPM3 QKI MAP3K7 PHTF2 PTPN4 RAB14 CNKSR2 USP54 GBF1 SPTB ARID3B UTRN TM9SF4 INPP5F DST SLC12A2 SLC16A1 CPD ROCK2 RASA1 BCL6 COPS2 LNPEP MLXIP ANKRD28 SNU13 LYST ZNF280C MAPK9 CLIP1 NBEA SCAF8 CRLS1 PHLPP1 CRY1 SAMD4A NRAP TNKS2 STIMATE FBXL17 C1QTNF3 WDR47 STT3B MAST4 AKAP6

Column: 12864_2013_6492_MOESM4_ESM.xls-Sheet1-differentially_methylated_areas_in_the_comparison_of_the_abnormal_cloned_piglets_and_the_normal_cloned_piglets
Caption: by the unique reads in the abnormal and normal cloned piglets were 10.8% and 1**4**  Additional file 4: Differentially methylated areas in the comparison of the abnormal cloned group and the normal cloned group. (XLS 376 KB)
Genes (1316): PTPN18 SLC16A1 PPP4R3A SGCZ BST1 EML5 MCUR1 IL17RE COLGALT2 PLA2G15 FSIP1 PLEKHA4 SPTLC2 MYRFL ATP11B NUSAP1 LHX6 CPNE1 CITED2 RBMS3 PINK1 POLK DTNBP1 ARHGAP28 PHF6 STMN2 SHC4 RPGR CEP112 BICDL1 SERPINI1 EXOC3L1 DST PCCA SGPL1 TMEM106B PLEKHM3 ABCB11 CDKN2D DOCK4 C1QTNF3 RYR2 CD247 MACF1 SPEF2 BTBD10 GPC3 ACOX2 TF FCHSD2 WDR47 SGMS1 PRKAA2 FYB1 TUT4 MKKS ZFHX4 STXBP5 TANK FER TMEM131 TNFSF13B PAIP1 ELAPOR2 FKBP10 KCNQ5 SLC7A14 STK31 PAPPA2 FN1 INPP4B USP44 ZFYVE16 PRPF39 CAMK1D PITX3 ANKRD42 OAS2 TCP11L2 CHSY1 HBS1L DISP3 UTP18 OLFM3 LONRF3 MYO6 SVEP1 SLC22A4 AGTPBP1 MAPK9 WDHD1 ERICH5 SMC6 MED17 CEP295 GAREM2 DECR1 TTLL7 ACADL GLDN RNF125 USP37 COA6 ADCY8 PCSK2 NEXN TRIOBP CHCHD3 PTPRA ASTN2 ADAM22 DNAH2 CRY1 ZNF582 INTU DNAJC14 PTPN9 THSD7A ADAM9 LAMA3 ST7 HAUS6 CASK TRIM33 LYRM1 KEAP1 SLCO2A1 ACTC1 OPALIN TNKS ABCB9 HERC2 BMPER MSR1 SCRT1 SORL1 NWD2 GTPBP1 ZZZ3 NLK PRPS2 TPK1 SLC27A4 TNRC18 USP54 METTL14 KCTD20 DENND10 NAA16 ILDR2 FANCM ABCA1 AP1B1 CIAO1 PRTG OSBPL3 GABBR2 FAS MEGF10 DYNLT3 FTO FAM149B1 ARHGEF38 NTRK3 MERTK RBMS1 DRC11 KLHL1 BMP6 PHF7 SAMD4A GPAT2 ERMP1 TECPR2 TNKS2 CHORDC1 AFTPH GPATCH2 MCU KLHL14 GFRAL NFAT5 ABTB2 CXCR3 AGPAT2 CCDC158 CH25H UNC13C SPRED1 NBEA HEATR1 BLNK THSD4 PRKD3 SCN2A ARID3B LCK RHOV PPP2CB IL7R SEZ6L RHBDL1 VIPR1 TNFRSF11A ARNT2 RAB27A SMIM24 POU2F1 CCDC3 COP1 CACNB1 RBPJ SACK1B GLMN RAPGEF5 MED30 HACE1 RUNX1T1 SH2D4B AGPAT4 ZSCAN16 PCMTD1 PRDM5 TGFBR1 PLEKHA2 COMMD10 FBXO44 MTMR7 RASAL2 SLC38A11 SCN8A STAMBPL1 CCDC198 MTHFD1L RIPOR2 PHF21A NME8 CCDC141 HECW1 GCH1 CCDC34 EFCAB7 GARIN3 TAOK3 SHF SNX30 EPHA8 KAT6A PGAM2 IL26 KIF24 LRFN1 DRGX SEC24A BRD1 CCDC157 TMEM87B GPR137B SUGT1 TET3 ZFAND6 CNKSR3 ARHGAP22 KLC2 MORN3 GABRB2 NUDT8 SIM1 DUSP2 RASA1 MAP7D3 PARN PRPF40A SNRNP40 ZNF366 PKNOX2 ZNF165 CNKSR2 CCDC171 NINL RBM33 FBXL13 SCYL3 XPNPEP2 SPAG17 SLC66A2 MPZL1 CFAP91 ASIC5 DCC SLC12A2 FBXW4 ITGA8 LGALS3 LRP2BP RBFOX1 ABCA12 PLEKHA5 SLC10A7 PTPRK MAP4 CEBPZ HACD3 DAAM1 PTPN4 SLAIN2 CLTC PREPL FAM32A ELOVL2 FRMD3 DDX3X CSGALNACT2 DDHD2 LDOC1 AP5Z1 ELP4 DACH2 AFAP1 DENND4C TPMT QKI GPR39 DUSP11 ANO10 ADRA1A FBXL17 LIMCH1 CDC25C SEC11C CHDH SCFD1 CDCP2 GRIN3A ITSN2 CXCL12 BAZ1B INVS CSNK1G3 DHRS3 RPH3A FYCO1 TSEN15 HEXB TMCO1 FEM1B NAT9 DENND2A NAPB PBX1 C9 NR2E1 FRMD4B SLC8B1 ETNK2 MEGF9 RMDN2 ROCK2 HTR4 TRMT6 INPP5F PANX3 ADAM28 PPP3R1 DPM1 BCL2L10 SNRPC CPVL MSANTD1 C3orf70 ATP8A1 OSCAR INTS10 REPS2 UHMK1 CLVS2 SNX25 YEATS2 FAF1 CTNNA3 C6orf132 SLC25A1 SKIL NSMCE2 EXT1 CALU BRD8 FNIP2 TLK2 HIBCH PICALM KIAA1549 RFX3 PIP4P2 BRMS1 EIF4G3 CDC42BPA ZMYM3 VPS37B MYO9A PEX7 SLC9A9 APOA5 EXTL3 TBCCD1 CLIC5 EPB41L2 AKAP6 NYAP2 PRIMPOL DEDD2 POFUT1 SLC35B3 ZFP36 ARB2A TJP2 BCL6 MCTP2 TMEM144 TAF2 TET2 P2RX7 UBA5 GABRQ FAM117B PDE3A CCDC7 ANKIB1 NIBAN1 GDAP2 CELF4 TMCO5A SLC25A21 GARRE1 MAML1 WDR75 PARD6G PKP4 LRRC40 ACVR2A DCLRE1C PLAAT3 FAXDC2 RNF180 ERC1 SLC39A9 MBD4 LNPEP CEP41 ANKUB1 TTN CCDC88A UPF3B DCDC1 CARS1 ALDH7A1 ANGPT2 IL17RD COL17A1 LYST CYP7B1 OXCT1 PLS3 TMEM244 CYP7A1 KCNK3 RASGRF2 ZNF148 LRCH1 GPR155 ANTXR1 SLC35A5 SUPT3H TMEM132D APPL2 TM4SF18 HDX CORO2B MRO MTCL1 PDE3B PPM1D SLC19A2 SAMD12 PCDH15 GMPS CHRNA1 PRICKLE1 FBXO3 SOBP KDM1A SCEL TMLHE PDGFC TGS1 MAPK10 TBX10 PANK1 TBC1D12 RBM5 BPIFA1 LIN52 CELF5 HSD17B13 MARVELD2 SHC3 SERPINA11 MKLN1 MNAT1 BPIFB1 FUT4 RIPK3 PACSIN2 CLDND2 TECTA FERMT2 ZDHHC19 DLC1 PIGL GRID2IP RAB10 PDZD8 SYNCRIP TMEM232 USP30 EFCAB5 RPP30 PRKCH ELP3 IPMK HAO2 PRKN PHTF2 API5 VAV3 NFATC4 ICE2 ZNF609 DIAPH2 GPR137C ABHD6 SMTNL2 SPTB DMD MLIP APTX RND3 PTPRD PDK3 GJD3 DOCK2 SLC26A2 HOOK1 RSPO2 DDX50 SLC16A2 AHR HTRA4 TOGARAM2 NNAT SLC30A7 HMMR REDIC1 AHCYL2 PRKX IMMP2L MYH4 EFCAB13 DNAJC6 AGAP1 CACTIN UGGT2 CLASP2 ZEB1 COXFA4L3 CNOT1 ATP2A2 MAGI1 CNBD1 RPA1 CHRDL1 PDE11A SFMBT1 NRDC MICAL2 PTAR1 BAHD1 AAK1 BARX2 RPL5 ROBO2 ARMH4 RPS6KA3 NDOR1 AGO1 ATP11C UBE2H OTUD1 CWF19L1 HPRT1 IRS1 ADAD1 MAP3K1 ADGRL3 ANXA13 TTC28 ADTRP CHD5 HMGN3 BBS9 BIRC6 HEPACAM2 CHPT1 RAB14 ATR PER2 CPO THADA CREB5 JARID2 MAPRE1 BRINP2 MAPRE2 SLC5A4 VEPH1 SPP2 NGFR SLC2A13 FMN1 NHSL1 SERPINA12 CADPS2 KIAA1328 PPP1R15B ADAM18 ZMIZ1 ILRUN DPYS SHPRH MYO16 MARCO MORC3 RETREG1 CDK18 GKN2 NEMF SORCS3 PLAT ORC5 SCNN1D KRABD3 SLC38A12 ALDH1L2 MINDY4 TMBIM1 ARMC1 STK3 AEBP2 ISM1 NCKAP1 SRP54 JADE3 CTTNBP2NL GEMIN5 CNTLN SETD5 MDGA2 FOXN3 CIMIP6 ADAMTS3 RPN2 WNK4 PNPO TBC1D8 KIF21A SLC26A7 ANP32E ARPC2 NEK7 FOXP1 SCN9A GRIP1 OTULIN CATSPERE DCAF5 IARS2 ANO4 AMMECR1 SEMA4C FAM47E RFX4 TMEM26 ITGAV ZAR1 VSTM4 TRPM3 DYNC1I1 ROBO1 PNPLA2 TMEM120B HEATR5A NRG4 UAP1 BRAF TM4SF1 KIF5B BRD10 CD48 NTN3 GFM2 FBXO34 SETDB1 NMBR MCM9 DENND1A LPO GRIK2 ARHGAP42 CLDN18 POLN TRAF2 FBXW5 ARHGAP10 NOL4 SLC9A6 USPL1 LIMD1 AIG1 RNF19A SDF2L1 ALG14 WDR33 CACUL1 CLNS1A MTHFD1 CATSPER1 MEGF11 ST8SIA4 BOD1 ACOD1 MADD ABCA3 PTH2 CAMK2D MAGI3 PHEX DACH1 C3orf49 MYO1C BIN2 WSB2 NARS2 RGL1 TFB1M FAM78B PFKFB4 CBFA2T3 LRIG1 PDE7B TMOD2 PGAP1 CFAP43 MAP6 VAMP2 PRPS1 AHI1 TNC CNTN5 COL11A1 TBX5 BMP5 YPEL5 METTL21A SLC24A5 KHDRBS2 ZNF791 CEP15 CELF1 SPIDR ANO6 NPAS3 FAF2 IGFBP7 CCDC18 LAPTM4B ZNF804B ATIC PRPF8 NBEAL2 CACNA1E RAB11FIP1 POC5 ATP2C1 SLX4IP KIF3A ABHD12B VWC2 ATF6 MYO7B BACE2 YLPM1 CRB1 TM7SF3 KALRN ALPK2 MIOS SYNJ2BP APC FGFR2 ITGA9 PLXDC2 R3HCC1L GNG2 C4orf17 SPOCK3 PARP6 SLC25A17 SPTLC3 C8orf34 MBNL3 ATG14 OTUD5 ODAD4 CORO7 NTM NOX3 GPT IL6 MYCBP2 STRIP2 GRB2 AFF1 BZW1 FBP1 ITIH3 PDCD10 SLC7A8 RASSF1 ANOS1 SCAF8 TSPAN3 ALDH1A3 ST3GAL4 SLMAP PPFIA2 PTPRC AGO4 SCAPER HADH GNPNAT1 DZIP3 ADGRG7 TEX10 FTCD KHDC4 PTAFR CCT4 TMPRSS11F ZNF385D TRMT2B ZFPM2 ABHD2 OMA1 THOC2 FZD3 ACTA2 LIN28B HNRNPM CHD2 EEIG2 AKAP9 FZD4 CRLS1 VPS13C BCKDHB TMEM92 PPP2R2A SLC35F1 TBC1D5 MAD2L2 PTGDR2 ENTHD1 NUGGC AP1S2 ARMC9 ARMC6 CEP350 CREM CARF CXCL17 PHLPP1 MTMR3 COL23A1 QPCT PSD3 ACAP3 SPRYD7 EIF4E3 TRMO ANKRD13C SYNPO2 P2RY1 EIF4ENIF1 GPC6 SYNE2 OCRL WDR70 NHLRC2 PRCP FBN1 MSL1 AGK PTPN14 WIZ KIF18A UNC5D DESI1 TARBP1 NT5DC1 SLAMF9 FUT8 ZNF662 MYO15B PLSCR5 SCARB1 MINDY3 SPOCK1 PITPNC1 CRPPA VCAN GALNT14 DEF6 SOX6 RNF217 PSEN2 SRCIN1 PDGFRB MEGF6 CWH43 ZNF280C KAT6B SMAP1 TBC1D8B ATRIP VWA3A KATNA1 ASIC2 SIK3 RSF1 HM13 ABRA AOPEP SNX16 ZFP30 GLB1L2 EPHX2 CHAC1 PDE4D PAPPA BRK1 MAN1A2 PIK3R5 GSK3B SNUPN NELL2 SEMA4F NKAIN3 RIMS1 RBM41 IL15 BLTP1 USP34 LINGO3 PTCD3 MPLKIP PSMA8 LMX1A XRCC5 AFF2 HIBADH MSRA GFPT1 PDE1B SLC16A9 RUNX2 ADAMTSL1 UACA CLDN7 CHD6 SLC67A2 GLDC TXLNB WIPF3 CXCL14 VTI1B WDR27 SMARCB1 STXBP3 TCF4 ARAP2 ECEL1 LMBRD1 CD151 NSA2 TNFSF11 NRAP M1AP WDFY4 WBP1 NCALD NPTN ARID3A GALK2 MRPL13 MAP3K7 LRRC7 OGA NCAM2 TBC1D19 DHX58 SLC9C2 TBCE VXN GBP2 RADIL CENPP TMEM222 GIT1 ACTL9 ADH4 GNAQ MAST4 GBF1 ULK4 PAK5 DCAF13 LRRTM3 CSTPP1 ANKRD6 UBAC2 CDH6 ANLN PHYHIPL ADAT2 SSH2 RPUSD1 STT3B SLCO4C1 CLSPN MIPOL1 LCN12 GAL HERC1 DGKH IGF1R KIF20B TMEM132C NR6A1 LDB3 WDR18 PPP6R1 PPARD PPARG ANK2 NFATC1 ELOVL3 HSDL2 SSBP2 FAM178B PITX2 FBN2 TRIM37 DPYD MYBBP1A TBX19 PRSS48 ADAMTS12 CERS3 ACAA1 EIF3H TOX VAMP5 HIPK3 PCLO PPP1R16A DAB2 CCNI PPP2R3C MNDA B3GAT2 CPED1 TMEM260 MAP2K5 PRKG1 ADAM10 FMO1 KCNC2 TBPL1 FHIP1A SMARCA2 EPHA6 RASEF DMXL2 TRPA1 MAPK8IP3 KRI1 GRID1 PAPOLA CDT1 MSLN BANF2 CDK14 RXRA STAG1 CARMIL1 TYK2 PGCKA1 CLIP1 BUD13 ANK3 COPS2 ECT2L MCEE SRSF11 EIF2B1 ENO1 SIL1 PARD3 PRKCA KANSL1 ABLIM1 ASB7 TSC22D2 CCSER2 MN1 ATP2B2 SFTA2 ARHGDIB BMPR1A FBN3 MED13L EBF2 SMAGP KCTD1 KCTD6 CSGALNACT1 KLHL32 PDS5B ITGA3 SEC31B VCL PAEP BRME1 CTIF TSSK6 KMT5B PCDHGC5 TM9SF4 KDM6A ASH1L DCUN1D1 SLC17A8 IMMP1L TLN2 IL1RAPL1 PIGQ ANKRD28 TTC39C ASB3 DHX57 KCNT1 SHQ1 TPM3 FAM13C RBM7 SASH3 CDKAL1 CTPS2 SH3BP5 TRAK2 AMACR RHOBTB1 CCNH OSBPL1A PSMD1 VPS18 SMC3 BTRC RNF130 BMP7 SLC25A26 ATP8B1 NCOR2 NSF DUSP10 EPC1 ACBD6 TTC7A RFESD PHF8 SP2 CSDE1 FIGLA TMEM108 CDC14A IFIH1 HHAT SNRNP25 YME1L1 PMS1 SP1 EPHB2 CERS6 MYBPC1 FFAR4 USF3 COL8A1 BID KDM5B SLC26A8 CAMKMT TNPO3 GJA8 P3H2 USP45 CD5L TMPRSS15 ADAMTS8 MFSD6 PERM1 VIRMA MMS19 SPATS2L OTUD7B CRYM RNF138 STAU1 SCN1A ADK CDK1 MANBA CLHC1 TDRD5 ABTB3 SH3PXD2A GNRH2 SMG6 GSC2 DTNB SLC7A4 CCDC28B ANKDD1A ZNRF2 KCNN2 ALCAM CPD SLC45A4 ATL2 EPHB1 PREX2 CSRNP3 MLXIP FGF14 PIK3C2G KIRREL3 RGS20 MEFV CHD1 XRCC4 GYS2 CFAP263 ARMH3 RNF214 CCDC85A USP9X RBM24 HIF1A TBC1D9B PIK3R3 FZD6 WNT2B MYOM2 LIPN TBXAS1 MAP3K3 IFRD1 HACL1 CGAS MYO1D ADAMTSL3 SLC4A4 CAMK4 ABCB7 PDIA4 LRRC49 OSTN PDE7A SLC5A12 CARS2 FMO2 FN3KRP MOSPD2 EXOSC8 C7 DLG1 SCML1 SKAP2 ELMO1 CNNM2 AMZ1 OXSR1 TUBD1 MED7 SORBS2 ASB5 ST7L
